Source: Rummagene, which extracts columns of genes from supplementary tables. Genes are given as human symbols even where the study used another organism, and not in the table's order.

Genes (58): MACC1, NPY, SPMIP4, TMEM106B, CYCS, NUP42, HOXA5, TRA2A, KLHL7, ABCB5, CCDC126, DNAH11, PHF14, CREB5, SP4, RAPGEF5, POLR1F, CPVL, CDCA7L, IL6, FAM221A, TAX1BP1, EVX1, GPNMB, OSBPL3, SP8, CHN2, NFE2L3, MALSU1, IGF2BP3, CBX3, HIBADH, ARL4A, HOXA11, FERD3L, TMEM196, TOMM7, HYCC1, TWIST1, SCIN, NPVF, HOXA13, HOXA7, ITGB8, COXFA4, JAZF1, HNRNPA2B1, GSDME, SNX10, HOXA2, STK31, HOXA9, THSD7A, HOXA3, HOXA6, VWDE, HOXA10, SKAP2
Column: mmc1.docx-0-Genes_15
Caption: 7p (nucleotides 9,219,283–13,801,764, containing 15 protein-coding genes; and nucleotides 19,034,191–29,250,335, containing 92 protein-coding genes, **Table S1**)  Table S1. Two Large Regions of Homozygosity Shared By Subjects III-3, III-4, and III-6, Related to Figure 1

Paper: PMC3701321
